Gene lists read by software from the paper's tables and supplementary files (Rummagene). Names were converted to human gene symbols, whatever the organism studied; row order is not kept.

Genes (5): RBM15, PSPH, SHMT2, PHGDH, PSAT1
Column: 12276_2024_1235_MOESM1_ESM.pdf-35-Unnamed_0; 12276_2024_1235_MOESM1_ESM.pdf-35-Unnamed_6

Paper: PMC11263342
